Paper: PMC3154889
Gene lists read by software from the paper's tables and supplementary files (Rummagene). Names were converted to human gene symbols, whatever the organism studied; row order is not kept.

Column: 2946.nxml--Name
Caption: threonine. This study resulted in a short list of potential Akt substrates, shown in **Table 1**  Mus musculus and musculoskeletal specific proteins matching the phosphorylation motif profile for the Ser/Thr protein kinase AktFLNAMYH10MYH11MYH14MYH1MYH7BMYH8MYH5ASCN5ACAD15PAMR1SIX4BMAL1BMAL2PRDM6MYOTIPURA2ANKRD2TMOD4TRI63
Genes (15): ANKRD2, BMAL1, BMAL2, FLNA, MYH1, MYH10, MYH11, MYH14, MYH7B, MYH8, PAMR1, PRDM6, SCN5A, SIX4, TMOD4
